Gene lists read by software from the paper's tables and supplementary files (Rummagene). Names were converted to human gene symbols, whatever the organism studied; row order is not kept.

Genes (6): CPT1A KHSRP LEP PGBD5 TBCD TXNIP
Column: nutrients-13-04057.nxml--Unnamed_1
Caption: in childhood (6–9 years) in 50 children with methylation measures available at both timepoints (**Table 4**)  Examination of whether the significant infant diet and DNA methylation associations in infancy are present in childhood and/or at birth in a subsample of 50 children with methylation data at birth, infancy and childhoodNearest GeneCPT1ATXNIPAP001525.1KHSRPTBCDPGBD5LEP

Paper: PMC8618577
